Paper: PMC3494420
Gene lists read by software from the paper's tables and supplementary files (Rummagene). Names were converted to human gene symbols, whatever the organism studied; row order is not kept.

Column: bjc2012410a.pdf-0-Unnamed_9
Genes (15): KDR, VEGFB, GSTP1, AKT2, PIK3CA, XIAP, JUN, MTOR, SRC, IGF1R, IGF2R, EGFR, PTEN, TP53, VEGFA
